Source: Rummagene, which extracts columns of genes from supplementary tables. Genes are given as human symbols even where the study used another organism, and not in the table's order.

Genes (40): ASPM AURKA CKAP2L SPAG5 CENPF KIF20A IGFBP2 UBE2C TTK POLQ CDCA5 GINS2 CDCA3 TACC3 NUSAP1 TPX2 NCAPG CEP55 TOP2A TROAP FABP4 AURKB E2F2 CDT1 CCNB2 SCN11A TRIP13 CDCA8 TK1 IQGAP3 PAQR4 UHRF1 RAD54L ASF1B CDC20 PRC1 RECQL4 DTL APCDD1 KIF2C
Column: Table_1.docx-2-Gene
Caption: cohort of hub genes. The clinical characteristics of the three datasets are shown in **Supplementary Table S1**  Click here for additional data file

Paper: PMC8721040
